Paper: PMC8490927
Source: Rummagene, which extracts columns of genes from supplementary tables. Genes are given as human symbols even where the study used another organism, and not in the table's order.

Column: DataSheet1.docx-0-Gene
Caption: Click here for additional data file
Genes (14): CDK4, CRB1, FER, GNL3, ITGA5, ITGB1, KRAS, LATS1, LATS2, MET, PTPN11, TEAD1, YAP1, YWHAZ
